Paper: PMC6173926
Source: Rummagene, which extracts columns of genes from supplementary tables. Genes are given as human symbols even where the study used another organism, and not in the table's order.

Column: 13046_2018_Article_915.nxml--Gene
Caption: cancer tissue samples versus Overall Survival (OS) rates of patients with metastatic melanoma (Table **1**)  Meta-analysis of upregulated protein in acid exosomes through PrognoScanHRASIQGAP1ACTN1ACTN4CDC42CFL1CFL2FN1NRASGSNVCLCD44TIMP3THBS1TLN1CTNND1ICAM1DNAJA2GANABHSP90AA1HSP90B1HSP90AB1HSPA1LHSPA5HYOU1VCP
Genes (26): ACTN1 ACTN4 CD44 CDC42 CFL1 CFL2 CTNND1 DNAJA2 FN1 GANAB GSN HRAS HSP90AA1 HSP90AB1 HSP90B1 HSPA1L HSPA5 HYOU1 ICAM1 IQGAP1 NRAS THBS1 TIMP3 TLN1 VCL VCP
